Paper: PMC13594615
Source: Rummagene, which extracts columns of genes from supplementary tables. Genes are given as human symbols even where the study used another organism, and not in the table's order.

Column: v1.xml-Table_5-Item
Genes (6): GPX1, IL10, IL6, NFE2L2, NFKB1, SOD1
